Paper: PMC11923302
Source: Rummagene, which extracts columns of genes from supplementary tables. Genes are given as human symbols even where the study used another organism, and not in the table's order.

Column: 41598_2025_Article_92101.nxml-Table_2-Health_vs_Sepsis
Genes (19): A2M, ALB, ALDOA, APOA1, APOC2, BCL11B, BGLAP, C3, C4B, COL1A1, COL2A1, FGA, HBA1, HBB, SAA1, SAA2, SERPINA1, SFRP4, SFTPD

Column: 41598_2025_Article_92101.nxml-Table_2-Unnamed_3
Genes (17): AHSG, ALB, APOA1, APOL1, CFB, CLU, FGA, FGG, HBB, HBG2, HP, HPX, HRG, MGP, SAA1, SAA2, SERPINA1

Column: 41598_2025_Article_92101.nxml-Table_3-Precursor_protein
Genes (10): C3, CFB, FGA, FGG, HBB, HBG2, HP, SAA1, SERPINA1, SPP1
